Paper: PMC3915043
Gene lists read by software from the paper's tables and supplementary files (Rummagene). Names were converted to human gene symbols, whatever the organism studied; row order is not kept.

Column: NIHMS538354-supplement-7.xlsx-Sheet1-Unnamed_1
Caption: predicted targets of each miRNA with androgen-induced genes from each microarray dataset (Table S1, **S2**)
Genes (68): ADRB1, ADRB2, ALPK3, ANKH, AQP4, AREL1, ATP7B, BCAP29, BLOC1S5, C8orf58, CALU, CDC14B, CDC25A, CEBPD, CPEB3, CREM, DNAJB9, DNAL1, DORIP1, DUSP4, EDEM1, EDEM3, EDN1, EEF2K, EGLN2, ERO1A, FGD6, GALE, GHR, GREB1, GRIN3A, HK2, IGF1, IGF1R, IRS2, LGR4, LRIG1, MAPK11, MGLL, MIB1, MYCL, NEK3, OSMR, PLPP6, PMAIP1, PNKD, PPP1R15B, PRKAB2, PXDN, RCN1, RPS6KA3, RUFY3, SCD, SLC1A4, SLC30A7, SLC31A1, SPATA2, SPIRE1, STYK1, TMED5, TMEM121B, TMEM234, TMPRSS2, TNFAIP3, USP6, VPS26B, WASL, ZCCHC3

Column: NIHMS538354-supplement-8.xlsx-Sheet1-Unnamed_1
Caption: of each miRNA with androgen-induced genes from each microarray dataset (Table S1, S2 and **S3**)
Genes (47): ABCC4, AKAP13, ALDH1A3, ALPK3, ANKH, AREL1, ATXN1, B4GALT1, BAK1, BMPR1B, C1QTNF3, CCDC149, CDC14B, CLIC4, CORO2A, DIS3L2, DNAJC10, EDEM1, ENTPD4, FLVCR2, FUT1, GALNT7, GCNT1, GLB1L2, GPR107, GRHL1, GTPBP2, HK2, IL6R, LIFR, MAF, MIB1, NFIB, PCTP, PPP2R5C, RAPGEF5, RHOQ, SCD, SH3BP4, SLC1A5, SLC26A6, SLITRK6, TBC1D1, TNFAIP3, UBE2J1, VPS36, ZDHHC9

Column: NIHMS538354-supplement-6.xlsx-Sheet1-Unnamed_1
Caption: we intersected predicted targets of each miRNA with androgen-induced genes from each microarray dataset (**Table S1**)
Genes (8): EPDR1, FGFR3, FKBP5, FZD5, FZD8, GRHL1, IGF1R, PPFIA3

Column: nihms538354.pdf-5-Gene_Name
Genes (28): ABCC4, ADRB1, ALDH1A3, ANKH, BCAP29, CPEB3, DNAJB9, DNAJC10, DORIP1, EDEM1, EDEM3, ERO1A, FKBP5, FLVCR2, FZD5, FZD8, GALE, GREB1, IGF1R, IRS2, LIFR, LRIG1, MAF, PNKD, SLC1A4, SLC1A5, STYK1, TMPRSS2
